Gene lists read by software from the paper's tables and supplementary files (Rummagene). Names were converted to human gene symbols, whatever the organism studied; row order is not kept.

Genes (152): AASS, ABCA6, ADAMTS12, ADAMTS9, AKAP5, ALDH1A3, ANKRD30A, AP3B1, APMAP, ARHGAP17, ASAH1, ASB15, ASPM, ATMIN, ATP1A3, AVL9, C1orf167, C1orf52, C2CD3, C3AR1, C7, CACNA2D1, CCDC136, CDH10, CDH11, CDH19, CDH9, CFAP221, CFAP46, CLCA2, CNTN4, COL18A1, COL21A1, COL5A1, COL5A3, CPED1, CREBBP, CRISPLD1, CRYBG3, CSMD2, CSMD3, DDB1, DDX25, DERL1, DNAH11, EIF5A2, ESPNL, FAM135B, FCRLB, FER, FZD9, GALNTL6, GATAD2A, GCN1, GPR149, GREB1, GRM3, GSE1, HEPACAM, HEPH, HMCN1, HSD3B2, HTATIP2, INPPL1, KCNMA1, KCNS2, KIF20B, KLHL32, MCC, MDGA2, MRGPRX1, MRPL47, MYCBP2, MYH7, MYOF, NAALADL2, NDFIP2, NEXMIF, NNT, NPAP1, NWD1, OCA2, OLFM4, OR1L8, OR2T3, OR4C6, OR4M1, OR56A1, OR6B3, OVOL2, PAPPA2, PCDH15, PDE10A, PDE11A, PDE1A, PEG3, PHAX, PIP4P1, PLXNC1, PNLIPRP1, PPEF1, PRKCG, PSG1, PTPRU, QTGAL, RAB3A, RANBP2, RMDN3, RP1, RTL3, RUFY3, SASH1, SCN1A, SCN5A, SCUBE1, SEMA4A, SETBP1, SGO1, SIRPA, SIRT4, SLC12A1, SLC6A15, SPI1, SSC4D, SSH1, STYK1, SYT4, TAS2R38, TBC1D22A, TFIP11, TMEM62, TMTC1, TOR1AIP1, TP53, TRMT1L, TRPM6, TSC22D2, TTN, UBP1, USH2A, USP51, VGLL2, VWA5B1, WNT2, ZBBX, ZBTB1, ZNF107, ZNF521, ZNF526, ZNF665, ZNF831, ZNF835
Column: jciinsight-7-155804-s147.xlsx-Mut_TB-CDX-CL-CGI_gene; jciinsight-7-155804-s147.xlsx-Mut_CDX-CL-CGI_gene
Caption: Supplemental data set 3

Genes (5): ARID2, BCL11A, BRCA2, CHD4, TP53
Column: jciinsight-7-155804-s147.xlsx-Mut_only_in_TB-CGC_Gene_Symbol
Caption: Supplemental data set 3

Genes (118): ABCA12, ACAN, ADAMTS13, AKAP6, ALKAL2, ALMS1, ANKRD17, ANO1, ARHGEF10, ARID2, ATXN7, BCL11A, BHLHE22, BOD1L2, BPIFA2, BRCA2, C3orf38, CANX, CATSPERE, CHD4, CHGB, COL11A1, COL6A5, CPSF1, CRACDL, CSMD3, CSPG4, CTIF, DHX30, DNAH2, DOK6, DPY19L2, DSEL, DUSP3, E2F3, EPC1, EPM2A, EVI5, FAM24B, FAM78A, FANCM, FGD4, FIGN, FMN2, FRY, GRM1, GRM3, GYS1, HERC2, HERC5, HSPBP1, IRS2, ITPKC, JAKMIP3, KALRN, KIF4B, LATS1, LENG9, LMTK2, MAP6, MCOLN3, MEGF8, MMRN2, MYBPC1, MYH7, NCOA3, NGF, NKX1-2, NRXN3, NYAP2, OBSCN, OPRL1, OR2M3, PARP1, PGLYRP1, PLXNB2, PMF1, PRSS35, PTPN2, RAB3GAP1, RABGGTB, RREB1, RTN2, SCAF4, SCCPDH, SEPTIN5, SF3B2, SLC25A1, SLC25A25, SP4, SPOCD1, ST8SIA3, STAB2, SULT1A2, SYBU, SYNE2, TAF2, TAOK1, TBX4, TCP11L1, TDG, TICRR, TMEM59L, TMEM97, TP53, TRANK1, TTN, UCHL3, USF1, VSX2, VWA5B2, WDFY4, WDR36, WDR4, WDR87, ZNF585B, ZNF835, ZNF850
Column: jciinsight-7-155804-s147.xlsx-Mut_only_in_TB-CGI_gene
Caption: Supplemental data set 3

Genes (114): AASS, ABCA6, ADAMTS12, AKAP5, ALMS1, ANKRD30A, AP3B1, APMAP, ATMIN, AVL9, BPIFB4, C1orf167, C1orf52, C3AR1, C7, CCDC136, CCDC88C, CCL3, CDH19, CDH9, CFAP221, CFAP46, CLCA2, COL3A1, COL5A3, CRISPLD1, CRYBG3, CYP2F1, DDB1, DDX25, DNAAF5, DNAH11, DNER, DSEL, EIF5A2, ESPNL, FAM135B, FER, FUT9, FZD9, GALNTL6, GCN1, GPR149, GREB1, GRM3, HEPACAM, HERC2, HMCN1, INPPL1, KBTBD13, KBTBD6, KCNMA1, KCNS2, KIF11, KRTAP5-10, LBX1, LRTM3, MDGA2, MRGPRX1, MUC19, MUC5B, MYCBP2, MYH7, NAALADL2, NEXMIF, NLK, NPAP1, OLFM4, OR1L8, OR2T3, OR4C6, OR4M1, OR56A1, OR6B3, OSGIN1, OVOL2, PAPPA2, PCSK9, PDE7B, PHAX, PLXNC1, RAB3A, RANBP2, RNF151, RP1, RTL1, RTL3, SASH1, SCN4A, SCUBE1, SETBP1, SIRT4, SLX4, SPDYE6, SSC4D, SSH1, STAM2, STYK1, SYT4, TAF3, TAS2R38, TMEM62, TMPRSS7, TRMT61A, USH2A, USP51, VGLL2, VWA5B1, WNT2, ZNF251, ZNF665, ZNF71, ZNF831, ZNF835
Column: jciinsight-7-155804-s147.xlsx-All_mut_CDX-Gene_Name
Caption: Supplemental data set 3

Genes (8): CDH11, CREBBP, NFATC2, PLAG1, RANBP2, SETBP1, TP53, ZNF521
Column: jciinsight-7-155804-s147.xlsx-All_mut_CDX-CGC_Gene_Symbol
Caption: Supplemental data set 3

Genes (209): AASS, ABCA6, ADAMTS12, ADAMTS9, AKAP5, ALDH1A3, ALMS1, ANKRD30A, AP3B1, APMAP, ARHGAP17, ASAH1, ASB15, ASPM, ATMIN, ATP1A3, AVL9, BPIFB4, C1orf167, C1orf52, C2CD3, C3AR1, C7, CACNA2D1, CCDC136, CCDC88C, CCL3, CDH10, CDH11, CDH19, CDH9, CFAP221, CFAP46, CLCA2, CNTN4, COL18A1, COL21A1, COL3A1, COL5A1, COL5A3, CPED1, CREBBP, CRISPLD1, CRYBG3, CSMD2, CSMD3, CTF1, CTNNA2, CYP2F1, DACT2, DDB1, DDX25, DERL1, DIO1, DNAH11, DNER, DSEL, EDA2R, EIF5A2, ESPNL, FAM135B, FCRLB, FER, FUT9, FZD9, GALNT14, GALNTL6, GANAB, GATAD2A, GCN1, GPR149, GREB1, GRIK2, GRM3, GSE1, GSPT1, GYS1, HEPACAM, HEPH, HERC2, HMCN1, HSD3B2, HTATIP2, INPPL1, KBTBD13, KBTBD6, KCND3, KCNMA1, KCNS2, KIF11, KIF20B, KLHL32, KRTAP5-10, LBX1, MCC, MDGA2, MED23, MRGPRX1, MRPL47, MSL3, MSTO1, MTMR11, MUC5B, MYCBP2, MYH7, MYOF, NAALADL2, NDFIP2, NEXMIF, NLK, NNT, NPAP1, NUP88, NWD1, OCA2, OLFM4, OR1L8, OR2T3, OR4C6, OR4M1, OR56A1, OR6B3, OSGIN1, OVOL2, PAPPA2, PCDH15, PCSK9, PDE10A, PDE11A, PDE1A, PDE7B, PEG3, PHAX, PIP4P1, PLAG1, PLXNC1, PNLIPRP1, PPEF1, PRKCG, PSEN2, PSG1, PTPRU, QTGAL, RAB3A, RABL6, RANBP2, RMDN3, RNF151, RP1, RTL1, RTL3, RUFY3, SASH1, SCN1A, SCN4A, SCN5A, SCRIB, SCUBE1, SEMA4A, SETBP1, SGO1, SIRPA, SIRT4, SLC12A1, SLC43A1, SLC6A15, SLX4, SPHKAP, SPI1, SRRM3, SSC4D, SSH1, STAM2, STEAP4, STYK1, SYT4, TAF3, TAGLN2, TAS2R38, TBC1D22A, TFIP11, TMEM62, TMPRSS7, TMTC1, TOR1AIP1, TOR1AIP2, TP53, TRMT1L, TRMT61A, TRPM6, TSC22D2, TTN, UBP1, USH2A, USP51, VGLL2, VWA5B1, WNT2, ZBBX, ZBTB1, ZNF107, ZNF471, ZNF521, ZNF526, ZNF546, ZNF665, ZNF71, ZNF831, ZNF835
Column: jciinsight-7-155804-s147.xlsx-All_mut_CDX-CGI_gene
Caption: Supplemental data set 3

Genes (39): ALMS1, BPIFB4, CCDC88C, CCL3, COL3A1, CYP2F1, DIO1, DNER, DSEL, FUT9, GSPT1, HERC2, KBTBD13, KBTBD6, KCND3, KIF11, KIF20B, KRTAP5-10, LBX1, MUC5B, NLK, OSGIN1, PCSK9, PDE10A, PDE7B, RNF151, RTL1, SCN4A, SCRIB, SLX4, SPHKAP, STAM2, TAF3, TMPRSS7, TRMT61A, ZNF251, ZNF471, ZNF546, ZNF71
Column: jciinsight-7-155804-s147.xlsx-Mut_only_in_CDX_shared_CDX_CL-Gene_Name
Caption: Supplemental data set 3

Genes (38): ALMS1, BPIFB4, CCDC88C, CTF1, CTNNA2, DACT2, DSEL, EDA2R, GALNT14, GANAB, GRIK2, GYS1, KBTBD13, KBTBD6, KIF11, KRTAP5-10, LBX1, MED23, MSL3, MSTO1, MTMR11, NUP88, PCSK9, PDE7B, PLAG1, PSEN2, RABL6, RTL1, SLC43A1, SLX4, SRRM3, STEAP4, TAF3, TAGLN2, TMPRSS7, TOR1AIP2, TTN, ZNF71
Column: jciinsight-7-155804-s147.xlsx-Mut_only_in_CDX_shared_CDX_CL-CGI_gene
Caption: Supplemental data set 3

Genes (95): AASS, ABCA6, ADAMTS12, AKAP5, ANKRD30A, AP3B1, APMAP, ATMIN, AVL9, C1orf167, C1orf52, C3AR1, C7, CCDC136, CDH19, CDH9, CFAP221, CFAP46, CLCA2, COL21A1, COL5A3, CRISPLD1, CRYBG3, DDB1, DDX25, DNAAF5, DNAH11, DNER, EIF5A2, ESPNL, FAM135B, FER, FZD9, GALNTL6, GCN1, GPR149, GREB1, GRM3, HEPACAM, HMCN1, INPPL1, KCNMA1, KCNS2, LRTM3, MDGA2, MRGPRX1, MYCBP2, MYH7, NAALADL2, NEXMIF, NNT, NPAP1, NWD1, OLFM4, OR1L8, OR2T3, OR4C6, OR4M1, OR56A1, OR6B3, OVOL2, PAPPA2, PDE10A, PDE11A, PDE1A, PHAX, PLXNC1, PTPRU, RAB3A, RANBP2, RP1, RTL3, SASH1, SCUBE1, SETBP1, SGO1, SIRT4, SPHKAP, SPI1, SSC4D, SSH1, STYK1, SYT4, TAS2R38, TMEM62, USH2A, USP51, VGLL2, VWA5B1, WNT2, ZNF107, ZNF471, ZNF665, ZNF831, ZNF835
Column: jciinsight-7-155804-s147.xlsx-Mut_CDX-CL-Gene_Name
Caption: Supplemental data set 3

Genes (23): ABHD2, ASB6, CD2BP2, CDK9, DZIP1L, EMC1, EPC2, FRAS1, ICAM4, MCF2L2, NRG3, OR2B2, PREP, PSME2, SPECC1, ST6GAL2, TAT, TFAP4, TTYH1, USP4, ZNF341, ZNF423, ZNF780A
Column: jciinsight-7-155804-s150.xlsx-High_confidence_variants_CTC1-CGI_gene
Caption: Supplemental data set 6

Genes (151): A1BG, A2M, ABCA7, ABCB11, ABCB5, ACACB, ACTB, ADAMTS12, AFG3L2, ALDH16A1, ANKRD33B, ARHGAP42, ATP10B, B3GNT7, BFSP2, BRD10, BUD31, C10orf88, C4BPA, CASP8, CBL, CDH6, CFAP54, CHD7, CHST1, CIROZ, CLMB, CNTN3, COL22A1, COL25A1, CREB3L1, CSMD1, CSN3, CUX2, CYP2D6, DCAF4L1, DDX24, DDX27, DNA2, DOCK2, DOCK4, DYNC1H1, DYTN, EPHA6, FAM20C, FLG, FMN2, FRMPD1, GAB4, GCM2, GIMAP8, GMIP, GNAZ, GP9, GPR171, HBS1L, HHLA1, HOXB13, HTT, IGSF21, IL17RD, INO80D, IRGC, KCNN1, KIF2B, KLHL11, KRT23, KRT32, KRT77, KRTAP21-1, LPA, LRP1, LRRC7, LRRIQ3, LRRTM1, MACF1, MAGEB2, MBD3L3, MGAM, MMS22L, MROH2B, MRPS2, NBAS, NBEAL1, NDST4, NDUFAF5, NKX2-4, NOBOX, NOVA2, NSF, NSMCE2, NYAP1, OR1S1, OR2G3, OR2L2, OR2M5, OR4K15, OR4Q3, OR52M1, OR5AC2, OR7G2, OR9G1, OTOGL, PANX1, PAX4, PAXIP1, PGM5, PLK5, PNLIPRP2, POU3F4, PRDM9, PROCR, PTGES2, PTPRG, RB1, RFX8, RIPPLY2, RPS6KA6, RTL1, SCN4A, SEPTIN10, SETX, SH2B3, SIGLEC8, SLC2A13, SLC35E3, SMCHD1, SORCS3, SOX8, SPMAP2L, SPPL3, STAB2, STK17A, SYT10, TAS2R1, TENM3, TNR, TRPM5, TTC6, TTLL5, TTN, TUSC2, UHRF2, URB1, USP24, VIL1, WDFY3, ZNF443, ZNF649, ZNF804A, ZNF831
Column: jciinsight-7-155804-s148.xlsx-All_mut_TB-Gene_Name
Caption: Supplemental data set 4

Genes (15): ATP1A1, CASP8, CBL, CREB3L1, FAT4, KAT6B, NF1, PAX5, PMS2, PTPRB, PTPRC, RB1, SH2B3, TP53, ZNF521
Column: jciinsight-7-155804-s148.xlsx-All_mut_TB-CGC_Gene_Symbol
Caption: Supplemental data set 4

Genes (199): A1BG, ABCA7, ABCB11, ABCB5, ABCC11, ACACB, ACLY, ACTB, ADAM22, ADAMTS12, ADCY4, AFG3L2, ALDH16A1, ANKRD33B, ANKUB1, ANTXR2, ANXA4, ARHGAP22, ARHGAP42, ATP10B, ATP1A1, BFSP2, BRD10, BTN2A2, BUD31, C2orf81, C4BPA, CAPN9, CASP8, CBL, CDH7, CFAP54, CHD7, CHST1, CIROZ, CLEC4A, CNTN3, COL18A1, COL22A1, COPE, COPS8, CORIN, CSMD1, CSMD3, CSN3, CUX2, DCAF4L1, DCHS2, DDX24, DDX27, DDX39B, DLC1, DMTN, DNAI7, DOCK2, DOCK4, DYNC1H1, EPHA6, EPSTI1, ESRP1, FAM20C, FAT4, FLG, FMN2, GAB4, GABRB3, GCM2, GP9, GPR171, HBS1L, HHLA1, HTR1F, HTT, IGSF21, IL17RD, IMPG1, INO80D, IRGC, KCNJ1, KIF1A, KIF2B, KIR3DL2, KRT23, KRT77, KRTAP21-1, LGI1, LPA, LRRC7, LRRIQ3, MACF1, MARK1, MATN2, MBD3L3, MGAM, MMS22L, MNAT1, MROH2B, MRPS2, NBAS, NBEAL1, NCKAP1L, NCOA3, NDST4, NDUFAF5, NECAP2, NF1, NFATC4, NOBOX, NOVA2, NSF, NSMCE2, NYAP1, OR2G3, OR2M5, OR4Q3, OR52M1, OR5AC2, OR7G2, ORMDL3, OTOGL, PANX1, PAX5, PAXIP1, PCDHGB6, PGM5, PIGP, PLD1, PLEC, PLK5, PLSCR5, PRDM9, PROCR, PTGES2, PTPRB, PTPRG, RARB, RASGEF1B, RB1, RBAK, RFX4, RFX8, RIMS1, RIPPLY2, RTL1, RXRA, RYR1, SCAF4, SCARA3, SCN4A, SEPTIN10, SETX, SH2B3, SH2D4A, SIGLEC12, SIGLEC8, SLC17A4, SLC27A6, SLC29A2, SLC2A13, SLC35E3, SLC45A2, SLC49A3, SLC4A7, SLC6A15, SLCO1C1, SMCHD1, SNPH, SORCS3, SOX8, SP140L, SPPL3, STAB2, STK17A, SYCP1, SYNE1, SYNPO2, SYT10, TAC3, TAGAP, TAS2R1, TENM3, TM4SF18, TNIK, TNR, TNRC6B, TP53, TRIP12, TTC6, TTN, TTYH1, TUSC2, UMOD, URB1, USP24, VIL1, WDFY3, ZNF443, ZNF521, ZNF649
Column: jciinsight-7-155804-s148.xlsx-All_mut_TB-CGI_gene; jciinsight-7-155804-s148.xlsx-Mut_TB-CDX-CL-CGI_gene
Caption: Supplemental data set 4

Genes (5): CREB3L1, KAT6B, PMS2, PTPRB, PTPRC
Column: jciinsight-7-155804-s148.xlsx-Mut_only_in_TB-CGC_Gene_Symbol
Caption: Supplemental data set 4

Genes (62): A2M, ADAMTS2, AKR7A2, BIN2, C10orf88, CCDC51, CDH6, CLMB, CPEB4, CREB3L1, CYP2D6, DNA2, DNAH9, DYTN, EPB41L2, FMN2, FN1, FRMPD1, GIMAP8, GMIP, HOXB13, JMJD1C, KAT6B, KLHL11, KRT32, LOXHD1, LRP1, LRRTM1, MAGEB2, MDH1B, NKX2-4, NOX5, NQO1, OR1S1, OR4K15, OR9G1, PAX4, PHF3, PLEC, PLEKHA4, PMS2, POU3F4, PTPRB, PTPRC, RPS6KA6, SCAND1, SCN1A, SIPA1L1, SPMAP2L, SPTAN1, TRPM5, TTLL5, UHRF2, URGCP, VWA5B2, WNT5A, WWOX, ZBTB8A, ZEB2, ZFYVE1, ZNF804A, ZNF831
Column: jciinsight-7-155804-s148.xlsx-Mut_only_in_TB-CGI_gene
Caption: Supplemental data set 4

Genes (118): A1BG, ABCA7, ABCB11, ABCB5, ACACB, ACTB, ADAMTS12, AFG3L2, ALDH16A1, ANKRD33B, ARHGAP42, ATP10B, BFSP2, BRD10, BUD31, C4BPA, CASP8, CBL, CFAP54, CHD7, CHST1, CIROZ, CNTN3, COL22A1, COL25A1, CSMD1, CSN3, CUX2, DCAF4L1, DDX24, DDX27, DOCK2, DOCK4, DYNC1H1, EPHA6, FAM20C, FLG, GAB4, GCM2, GP9, GPR171, HBS1L, HHLA1, HTT, IGSF21, IL17RD, INO80D, IRGC, KCNN1, KIF2B, KRT23, KRT77, KRTAP21-1, LPA, LRRC7, LRRIQ3, MACF1, MBD3L3, MGAM, MMS22L, MROH2B, MRPS2, NBAS, NBEAL1, NDST4, NDUFAF5, NOBOX, NOVA2, NSF, NSMCE2, NYAP1, OR2G3, OR2L2, OR2M5, OR4Q3, OR52M1, OR5AC2, OR7G2, OTOGL, PANX1, PAXIP1, PGM5, PLK5, PNLIPRP2, PRDM9, PROCR, PTGES2, PTPRG, RB1, RFX8, RIPPLY2, RTL1, SCN4A, SEPTIN10, SETX, SH2B3, SIGLEC8, SLC2A13, SLC35E3, SMCHD1, SORCS3, SOX8, SPPL3, STAB2, STK17A, SYT10, TAS2R1, TENM3, TNR, TTC6, TTN, TUSC2, URB1, USP24, VIL1, WDFY3, ZNF443, ZNF649
Column: jciinsight-7-155804-s148.xlsx-Mut_TB-CDX-CL-Gene_Name
Caption: Supplemental data set 4

Genes (11): ATP1A1, CASP8, CBL, FAT4, NF1, PAX5, PTPRB, RB1, SH2B3, TP53, ZNF521
Column: jciinsight-7-155804-s148.xlsx-Mut_TB-CDX-CL-CGC_Gene_Symbol; jciinsight-7-155804-s148.xlsx-All_mut_CDX-CGC_Gene_Symbol
Caption: Supplemental data set 4

Genes (5): ACVR1, AFDN, CIC, GRIN2A, PTPRC
Column: jciinsight-7-155804-s148.xlsx-Mut_only_in_CDX_shared_CDX_CL-CGC_Gene_Symbol
Caption: Supplemental data set 4

Genes (101): ABCG4, ACAP3, ACVR1, ADCY8, AFAP1, AFDN, ARHGAP10, ATG2B, ATP13A5, B4GALT2, BEND6, BPIFA3, C14orf119, C1R, CAMSAP1, CDCA2, CIC, COL6A3, CSPP1, DKK1, DMTF1, DOCK5, DZIP1, E2F4, EGFLAM, EPX, ERICH1, FAM110C, FBLIM1, FOXN1, FPR1, GRIN2A, GTF3C1, H2BC1, HCN1, HECTD4, HLA-DPB1, HNRNPF, HSPG2, ING5, IQUB, IVL, KLHL15, KPNA2, KRT78, KRTAP5-7, LEFTY1, LIPE, LSS, MAP2, MRC2, MX1, NCAM2, NCKAP5, NEK10, NGLY1, OR10H4, OR2T8, PARP14, PCDHGA11, PCDHGA7, PCLO, PHTF2, POLR1A, PPP1CC, PTGS1, PTPRC, PTPRR, RNF144B, RYR2, SAP130, SCN4A, SETD1B, SIMC1, SLC10A1, SLC22A13, SLC26A6, SLC35G1, SLC5A1, SLC9C2, SOX13, SOX8, SP9, SUGCT, SYBU, TENM4, TTN, TUBD1, VWA1, WDR20, YAP1, ZBBX, ZDBF2, ZNF213, ZNF354B, ZNF43, ZNF507, ZNF695, ZNF729, ZNF878, ZXDC
Column: jciinsight-7-155804-s148.xlsx-Mut_only_in_CDX_shared_CDX_CL-CGI_gene
Caption: Supplemental data set 4

Genes (216): A1BG, ABCA7, ABCB11, ABCB5, ABCG4, ACACB, ACAP3, ACTB, ACVR1, ADAMTS12, ADCY8, AFAP1, AFDN, AFG3L2, ALDH16A1, ANKRD33B, ARHGAP10, ARHGAP42, ATG2B, ATP10B, ATP13A5, B4GALT2, BEND6, BFSP2, BPIFA3, BRD10, BUD31, C14orf119, C1R, C4BPA, CAMSAP1, CASP8, CBL, CDCA2, CFAP54, CHD7, CHST1, CIC, CIROZ, CNTN3, COL22A1, COL25A1, COL6A3, CSMD1, CSN3, CSPP1, CUX2, DCAF4L1, DDX24, DDX27, DKK1, DMTF1, DOCK2, DOCK4, DOCK5, DYNC1H1, DZIP1, E2F4, EGFLAM, EPHA6, EPX, ERICH1, FAM110C, FAM20C, FBLIM1, FLG, FOXN1, FPR1, GAB4, GCM2, GP9, GPR171, GRIN2A, GTF3C1, H2BC1, HBS1L, HCN1, HECTD4, HHLA1, HLA-DPB1, HNRNPF, HSPG2, HTT, IGSF21, IL17RD, ING5, INO80D, IQUB, IRGC, IVL, KCNN1, KIF2B, KLHL15, KPNA2, KRT23, KRT77, KRT78, KRTAP21-1, KRTAP5-7, LEFTY1, LIPE, LPA, LRRC7, LRRIQ3, LSS, MACF1, MAP2, MBD3L3, MGAM, MMS22L, MRC2, MROH2B, MRPS2, MX1, NBAS, NBEAL1, NCAM2, NCKAP5, NDST4, NDUFAF5, NEK10, NGLY1, NOBOX, NOVA2, NSF, NSMCE2, NYAP1, OR10H4, OR2G3, OR2L2, OR2M5, OR2T8, OR4Q3, OR52M1, OR5AC2, OR7G2, OTOGL, PANX1, PARP14, PAXIP1, PCDHGA11, PCDHGA7, PCLO, PGM5, PHTF2, PLK5, PNLIPRP2, POLR1A, PPP1CC, PRDM9, PROCR, PTGES2, PTGS1, PTPRC, PTPRG, PTPRR, RB1, RFX8, RIPPLY2, RNF144B, RTL1, RYR2, SAP130, SCN4A, SEPTIN10, SETD1B, SETX, SH2B3, SIGLEC8, SIMC1, SLC10A1, SLC22A13, SLC26A6, SLC2A13, SLC35E3, SLC35G1, SLC5A1, SLC9C2, SMCHD1, SORCS3, SOX13, SOX8, SP9, SPPL3, STAB2, STK17A, SUGCT, SYBU, SYT10, TAS2R1, TENM3, TENM4, TNR, TTC6, TTN, TUBD1, TUSC2, URB1, USP24, VIL1, VWA1, WDFY3, WDR20, YAP1, ZBBX, ZDBF2, ZNF213, ZNF354B, ZNF43, ZNF443, ZNF507, ZNF649, ZNF695, ZNF729, ZNF878, ZXDC
Column: jciinsight-7-155804-s148.xlsx-All_mut_CDX-Gene_Name
Caption: Supplemental data set 4

Genes (200): A1BG, ABCA7, ABCB11, ABCB5, ABCC11, ACACB, ACLY, ACTB, ADAM22, ADAMTS12, ADCY4, AFG3L2, ALDH16A1, ANKRD33B, ANKUB1, ANTXR2, ANXA4, ARHGAP22, ARHGAP42, ATP10B, ATP1A1, BFSP2, BRD10, BTN2A2, BUD31, C2orf81, C4BPA, CAPN9, CASP8, CBL, CDH7, CFAP54, CHD7, CHST1, CIROZ, CLEC4A, CNTN3, COL18A1, COL22A1, COPE, COPS8, CORIN, CSMD1, CSMD3, CSN3, CUX2, DCAF4L1, DCHS2, DDX24, DDX27, DDX39B, DLC1, DMTN, DNAI7, DOCK2, DOCK4, DYNC1H1, EPHA6, EPSTI1, ESRP1, FAM20C, FAT4, FLG, FMN2, GAB4, GABRB3, GCM2, GP9, GPR171, HBS1L, HHLA1, HTR1F, HTT, IGSF21, IL17RD, IMPG1, INO80D, IRGC, KCNJ1, KIF1A, KIF2B, KIR3DL2, KRT23, KRT77, KRTAP21-1, LGI1, LPA, LRRC7, LRRIQ3, MACF1, MARK1, MATN2, MBD3L3, MGAM, MMS22L, MNAT1, MROH2B, MRPS2, NBAS, NBEAL1, NCKAP1L, NCOA3, NDST4, NDUFAF5, NECAP2, NF1, NFATC4, NOBOX, NOVA2, NSF, NSMCE2, NYAP1, OR2G3, OR2M5, OR4Q3, OR52M1, OR5AC2, OR7G2, ORMDL3, OTOGL, PANX1, PAX5, PAXIP1, PCDHGB6, PGM5, PIGP, PLD1, PLEC, PLK5, PLSCR5, PRDM9, PROCR, PTGES2, PTPRB, PTPRG, RARB, RASGEF1B, RB1, RBAK, RFX4, RFX8, RIMS1, RIPPLY2, RTL1, RXRA, RYR1, SCAF4, SCARA3, SCN4A, SEPTIN10, SETX, SH2B3, SH2D4A, SIGLEC12, SIGLEC8, SLC17A4, SLC27A6, SLC29A2, SLC2A13, SLC35E3, SLC45A2, SLC49A3, SLC4A7, SLC6A15, SLCO1C1, SMCHD1, SNPH, SORCS3, SOX8, SP140L, SPPL3, STAB2, STK17A, SYCP1, SYNE1, SYNPO2, SYT10, TAC3, TAGAP, TAS2R1, TBXT, TENM3, TM4SF18, TNIK, TNR, TNRC6B, TP53, TRIP12, TTC6, TTN, TTYH1, TUSC2, UMOD, URB1, USP24, VIL1, WDFY3, ZNF443, ZNF521, ZNF649
Column: jciinsight-7-155804-s148.xlsx-All_mut_CDX-CGI_gene
Caption: Supplemental data set 4

Genes (135): A1BG, ABCA7, ABCB11, ABCB5, ACACB, ACTB, ADAMTS12, AFG3L2, ALDH16A1, ANKRD33B, ARHGAP10, ARHGAP42, ATG2B, ATP10B, BEND6, BFSP2, BRD10, BUD31, C4BPA, CASP8, CBL, CFAP54, CHD7, CHST1, CIROZ, CNTN3, COL22A1, COL25A1, CSMD1, CSN3, CUX2, DCAF4L1, DDX24, DDX27, DKK1, DOCK2, DOCK4, DOCK5, DYNC1H1, E2F4, EPHA6, FAM20C, FLG, GAB4, GCM2, GP9, GPR171, H2BC1, HBS1L, HECTD4, HHLA1, HLA-DPB1, HTT, IGSF21, IL17RD, INO80D, IRGC, KCNN1, KIF2B, KRT23, KRT77, KRTAP21-1, KRTAP5-7, LEFTY1, LPA, LRRC7, LRRIQ3, MACF1, MBD3L3, MGAM, MMS22L, MROH2B, MRPS2, NBAS, NBEAL1, NCAM2, NDST4, NDUFAF5, NOBOX, NOVA2, NSF, NSMCE2, NYAP1, OR11H2, OR2G3, OR2L2, OR2M5, OR2T8, OR4Q3, OR52M1, OR5AC2, OR7G2, OTOGL, PANX1, PAXIP1, PGM5, PLK5, PNLIPRP2, PRDM9, PROCR, PTGES2, PTPRG, RB1, RFX8, RIPPLY2, RTL1, RYR2, SCN4A, SEPTIN10, SETX, SH2B3, SIGLEC8, SLC2A13, SLC35E3, SMCHD1, SORCS3, SOX8, SPPL3, STAB2, STK17A, SYT10, TAS2R1, TENM3, TNR, TTC6, TTN, TUSC2, URB1, USP24, VIL1, VWA1, WDFY3, ZNF443, ZNF649, ZNF878
Column: jciinsight-7-155804-s148.xlsx-Mut_CDX-CL-Gene_Name
Caption: Supplemental data set 4

Genes (12): ACVR1, ATP1A1, CASP8, CBL, FAT4, NF1, PAX5, PTPRB, RB1, SH2B3, TP53, ZNF521
Column: jciinsight-7-155804-s148.xlsx-Mut_CDX-CL-CGC_Gene_Symbol
Caption: Supplemental data set 4

Genes (224): A1BG, ABCA7, ABCB11, ABCB5, ABCC11, ACACB, ACLY, ACTB, ACVR1, ADAM22, ADAMTS12, ADCY4, AFG3L2, ALDH16A1, ANKRD33B, ANKUB1, ANTXR2, ANXA4, ARHGAP10, ARHGAP22, ARHGAP42, ATG2B, ATP10B, ATP1A1, BEND6, BFSP2, BRD10, BTN2A2, BUD31, C2orf81, C4BPA, CAPN9, CASP8, CBL, CDH7, CFAP54, CHD7, CHST1, CIROZ, CLEC4A, CNTN3, COL18A1, COL22A1, COPE, COPS8, CORIN, CSMD1, CSMD3, CSN3, CUX2, DCAF4L1, DCHS2, DDX24, DDX27, DDX39B, DKK1, DLC1, DMTN, DNAI7, DOCK2, DOCK4, DOCK5, DYNC1H1, E2F4, EPHA6, EPSTI1, ESRP1, FAM20C, FAT4, FLG, FMN2, GAB4, GABRB3, GCM2, GP9, GPR171, H2BC1, HBS1L, HECTD4, HHLA1, HLA-DPB1, HTR1F, HTT, IGSF21, IL17RD, IMPG1, INO80D, IRGC, KCNJ1, KIF1A, KIF2B, KIR3DL2, KPNA2, KRT23, KRT77, KRTAP21-1, KRTAP5-7, LEFTY1, LGI1, LPA, LRRC7, LRRIQ3, MACF1, MARK1, MATN2, MBD3L3, MGAM, MMS22L, MNAT1, MROH2B, MRPS2, NBAS, NBEAL1, NCAM2, NCKAP1L, NCOA3, NDST4, NDUFAF5, NECAP2, NEK10, NF1, NFATC4, NGLY1, NOBOX, NOVA2, NSF, NSMCE2, NYAP1, OR2G3, OR2M5, OR2T8, OR4Q3, OR52M1, OR5AC2, OR7G2, ORMDL3, OTOGL, PANX1, PAX5, PAXIP1, PCDHGA7, PCDHGB6, PGM5, PHTF2, PIGP, PLD1, PLEC, PLK5, PLSCR5, PRDM9, PROCR, PTGES2, PTPRB, PTPRG, RARB, RASGEF1B, RB1, RBAK, RFX4, RFX8, RIMS1, RIPPLY2, RTL1, RXRA, RYR1, RYR2, SCAF4, SCARA3, SCN4A, SEPTIN10, SETX, SH2B3, SH2D4A, SIGLEC12, SIGLEC8, SLC17A4, SLC27A6, SLC29A2, SLC2A13, SLC35E3, SLC45A2, SLC49A3, SLC4A7, SLC5A1, SLC6A15, SLCO1C1, SMCHD1, SNPH, SORCS3, SOX8, SP140L, SPPL3, STAB2, STK17A, SYCP1, SYNE1, SYNPO2, SYT10, TAC3, TAGAP, TAS2R1, TENM3, TM4SF18, TNIK, TNR, TNRC6B, TP53, TRIP12, TTC6, TTN, TTYH1, TUSC2, UMOD, URB1, USP24, VIL1, VWA1, WDFY3, ZDBF2, ZNF443, ZNF521, ZNF649, ZNF878, ZXDC
Column: jciinsight-7-155804-s148.xlsx-Mut_CDX-CL-CGI_gene
Caption: Supplemental data set 4

Genes (75): ABCG4, ACAP3, ADCY8, AFAP1, AFDN, ATP13A5, B4GALT2, BPIFA3, C14orf119, C1R, CAMSAP1, CDCA2, CIC, COL6A3, CSPP1, DMTF1, DZIP1, EGFLAM, EPX, ERICH1, FAM110C, FBLIM1, FOXN1, FPR1, GRIN2A, GTF3C1, HCN1, HNRNPF, HSPG2, ING5, IQUB, IVL, KLHL15, KRT78, LIPE, LSS, MAP2, MRC2, MX1, NCKAP5, OR10H4, PARP14, PCDHGA11, PCLO, POLR1A, PPP1CC, PTGS1, PTPRC, PTPRR, RNF144B, SAP130, SCN4A, SETD1B, SIMC1, SLC10A1, SLC22A13, SLC26A6, SLC35G1, SLC9C2, SOX13, SP9, SUGCT, SYBU, TENM4, TTN, TUBD1, WDR20, YAP1, ZBBX, ZNF213, ZNF354B, ZNF43, ZNF507, ZNF695, ZNF729
Column: jciinsight-7-155804-s148.xlsx-Mut_only_in_CDX-CGI_gene
Caption: Supplemental data set 4

Paper: PMC9220846 (part 3 of 3)
